Gene lists read by software from the paper's tables and supplementary files (Rummagene). Names were converted to human gene symbols, whatever the organism studied; row order is not kept.

Genes (17): COCH KCTD1 MICU2 NOL4L PRKD1 RUVBL1 SCRT2 SEC61A1 SETBP1 SGSM1 SPRY2 TBC1D14 TOMM20 TRAF5 TRPM6 UBR5 ZFYVE16
Column: 41598_2025_Article_91969.nxml-Table_1-Unnamed_5

Genes (17): CABP1 CAPRIN2 CCNY CHRM3 CRY2 CTNNAL1 FLRT2 HECTD3 MAPK8IP1 MTM1 NUP93 PCSK5 RNF217 SESN3 TMEM245 UROD ZSWIM5
Column: 41598_2025_Article_91969.nxml-Table_2-Unnamed_5

Genes (5): GRB10 GREB1L SIM2 UPP1 WARS1
Column: 41598_2025_Article_91969.nxml-Table_3-Gene_name

Genes (13): BMP6 CDC42EP5 DUOX1 KCNK10 KIF21A PM20D2 SAMD11 TENM3 TFAP2E TNXB TRIM7 UPP1 ZFYVE16
Column: 41598_2025_Article_91969.nxml-Table_4-Gene_name

Paper: PMC11890600
